Paper: PMC3978701
Source: Rummagene, which extracts columns of genes from supplementary tables. Genes are given as human symbols even where the study used another organism, and not in the table's order.

Column: bcr3584.nxml--Gene
Caption: one Ductal Carcinoma In Situ. Notably, four tumors had cellularity lower than 20% (Figure **1**)  Genes included in the breast cancer panel sequenced by UDT-SeqPIK3CAPTENBRAFKRASEGFRALKERBB2JAK2PDGFRBRETJAK1RARATP53CDH1GATA3CTNNA1RB1CDKN2AAKT1APCPIK3R1BRCA1ERBB3JAK3NOTCH1METFGFR2ABL2BRCA2CTNNB1ERBB4FGFR1FGFR1OPPALB2TOP1DPDTPMTCYP2D6CYP2C9VKORC1CFTRMLH1MSH2MSH6PMS2CHK2ATM
Genes (47): BRCA1, PALB2, APC, JAK3, CDH1, GATA3, CDKN2A, PIK3R1, MSH6, JAK1, ERBB3, PDGFRB, JAK2, PMS2, ATM, CEP43, RB1, BRCA2, DPYD, TPMT, MSH2, CFTR, CTNNA1, EGFR, VKORC1, FGFR1, CYP2C9, ALK, MLH1, CHEK2, BRAF, KRAS, RARA, PIK3CA, ABL2, TOP1, CTNNB1, ERBB2, AKT1, CYP2D6, NOTCH1, ERBB4, FGFR2, TP53, RET, PTEN, MET
